Paper: PMC9454018
Gene lists read by software from the paper's tables and supplementary files (Rummagene). Names were converted to human gene symbols, whatever the organism studied; row order is not kept.

Column: fpls-13-747783.nxml--Symbol
Caption: as well as key transcription factors, including HY5, MYB-related transcription factor LHY, and TCP21 (**Table 6**)  Gene characteristics of key enzymes involved in circadian rhythms and flowering regulation in pongamiaPRR1PRR7PRR5CRY1CRY2ELF3PHYAPHYBPIF3ZTLCHSFT
Genes (7): CRY1, PRR5, LYST, CRY2, PRR7, NECTIN1, ELF3
